Paper: PMC3847608
Gene lists read by software from the paper's tables and supplementary files (Rummagene). Names were converted to human gene symbols, whatever the organism studied; row order is not kept.

Column: 1476-511X-12-132-S3.pdf-0-Unnamed_0
Caption: data of an experiment of HSV stimulated with TNF-α and nLDL for 4 hours [**3**]  Additional file 3: Table S1Up-regulated expression of gene profiling of atherosclerosis performed by Atherosclerosis quantitative real time quantitative RT-PCR array analysis. A HSV segment cultured with T (5 ng/ml)+nLDL (50 μg/ml) for 4 hours compared with the syngeneic segment cultured in medium alone  Click here for file
Genes (11): ABCA1, APOA1, BCL2A1, BID, BIRC3, CCL2, CD44, CSF1, CSF2, EGR1, PLIN2

Column: 1476-511X-12-132-S3.pdf-1-Gene_symbol
Genes (11): FGF2, HBEGF, ICAM1, IFNAR2, IFNG, IL1A, IL1R1, IL1R2, ITGA5, ITGAX, KDR

Column: 1476-511X-12-132-S3.pdf-2-Gene_symbol
Genes (11): LDLR, LIF, MMP1, MMP3, MSR1, NFKB1, NOS3, NPY, PDGFA, PPARD, PPARG

Column: 1476-511X-12-132-S3.pdf-3-Gene_symbol
Genes (12): B2M, RXRA, SELE, SERPINB2, SERPINE1, SPP1, TGFB1, TGFB2, TNF, TNFAIP3, VCAM1, VEGFA
